Paper: PMC12133481
Gene lists read by software from the paper's tables and supplementary files (Rummagene). Names were converted to human gene symbols, whatever the organism studied; row order is not kept.

Column: fendo-16-1487007.nxml-Table_1-Gene_Symbol
Genes (25): TECPR2, HSP90AA1, MAP2K7, FAS, CTSB, TARDBP, MAPT, CASP1, TSC1, TSC2, MAPK8, MAPK8IP1, CASP4, HDAC6, PFN1, CALCOCO2, FYCO1, DNAJB1, CXCR4, ULK3, TAX1BP1, ATF4, IKBKB, ARNT, STK11

Column: fendo-16-1487007.nxml-Table_2-Gene
Genes (14): CASP1, FAS, MAPK8, MAPT, TECPR2, CALCOCO2, TAX1BP1, IKBKB, CASP4, CXCR4, TSC2, HSP90AA1, STK11, ARNT

Column: fendo-16-1487007.nxml-Table_2-Gene_1
Genes (11): MAPK8IP1, PFN1, MAP2K7, HDAC6, DNAJB1, ULK3, ATF4, TARDBP, CTSB, FYCO1, TSC1

Column: fendo-16-1487007.nxml-Table_3-MCC; fendo-16-1487007.nxml-Table_3-MNC
Genes (10): HSP90AA1, CASP1, TARDBP, HDAC6, MAPT, MAPK8, IKBKB, DNAJB1, TSC2, CXCR4

Column: fendo-16-1487007.nxml-Table_3-Degree
Genes (10): CASP1, TARDBP, MAPT, MAPK8, DNAJB1, HDAC6, HSP90AA1, IKBKB, TSC2, TSC1

Column: fendo-16-1487007.nxml-Table_3-DMNC
Genes (10): TSC2, MAPK8, CTSB, HDAC6, DNAJB1, TARDBP, TSC1, CASP1, MAPT, CXCR4

Column: fendo-16-1487007.nxml-Table_4-Targets
Genes (6): MAPK8, MAPT, HDAC6, TSC2, TARDBP, CASP1
